Gene lists read by software from the paper's tables and supplementary files (Rummagene). Names were converted to human gene symbols, whatever the organism studied; row order is not kept.

Genes (7): EPC1, ING3, MORF4L1, MRGBP, RUVBL1, SRCAP, TRRAP
Column: v1.xml-Table_1-Unnamed_3

Paper: PMC2733251
